Paper: PMC7343160
Gene lists read by software from the paper's tables and supplementary files (Rummagene). Names were converted to human gene symbols, whatever the organism studied; row order is not kept.

Column: pone.0235766.s008.xlsx-Table_S2A-Gene_Symbol
Caption: 549 kinase genes and 48 additional cancer-related genes and the associated Untranslated Regions (UTRs) (**S2A Table**)  A: Genes contained in the SureSelect Human Kinome 3.2Mb bait set, B: List of 798 candidate somatic variants found in the discovery ovarian set with the kinome mutation analysis.(XLSX)  Click here for additional data file
Genes (589): AAK1, ABL1, ABL2, ACTR2, ACVR1, ACVR1B, ACVR1C, ACVR2A, ACVR2B, ACVRL1, ADCK1, ADCK5, AGK, AKT1, AKT2, AKT3, ALK, ALPK1, ALPK2, ALPK3, AMHR2, ANKK1, APC, ARAF, ATM, ATR, AURKA, AURKB, AURKC, AXL, BCKDK, BLK, BMP2K, BMPR1A, BMPR1B, BMPR2, BMX, BRAF, BRCA1, BRCA2, BRD2, BRD3, BRD4, BRDT, BRSK1, BRSK2, BTK, BUB1, BUB1B, CAMK1, CAMK1D, CAMK1G, CAMK2A, CAMK2B, CAMK2D, CAMK2G, CAMK4, CAMKK1, CAMKK2, CAMKV, CASK, CCND1, CCND2, CCND3, CCNE1, CDC42BPA, CDC42BPB, CDC42BPG, CDC6, CDC7, CDH1, CDK10, CDK11A, CDK12, CDK13, CDK14, CDK15, CDK16, CDK17, CDK18, CDK19, CDK2, CDK20, CDK3, CDK4, CDK5, CDK6, CDK7, CDK8, CDK9, CDKL1, CDKL2, CDKL3, CDKL4, CDKL5, CDKN2A, CDKN2B, CERK, CHD3, CHEK1, CHEK2, CHUK, CILK1, CIT, CLK1, CLK2, CLK3, CLK4, CNKSR2, COL1A1, COQ8A, COQ8B, CSF1R, CSK, CSNK1A1, CSNK1A1L, CSNK1D, CSNK1E, CSNK1G1, CSNK1G2, CSNK1G3, CSNK2A1, CSNK2A2, CTNNB1, DAPK1, DAPK2, DAPK3, DCLK1, DCLK2, DCLK3, DDR1, DDR2, DGKA, DGKB, DGKD, DGKE, DGKG, DGKH, DGKI, DGKQ, DGKZ, DMPK, DSTYK, DYRK1A, DYRK1B, DYRK2, DYRK3, DYRK4, EEF2K, EGFR, EIF2AK1, EIF2AK2, EIF2AK3, EIF2AK4, EPHA1, EPHA10, EPHA2, EPHA3, EPHA4, EPHA5, EPHA6, EPHA7, EPHA8, EPHB1, EPHB2, EPHB3, EPHB4, EPHB6, ERBB2, ERBB3, ERBB4, ERN1, ERN2, ESR1, ESR2, FASTK, FBXW7, FER, FES, FGFR1, FGFR2, FGFR3, FGFR4, FGR, FLT1, FLT3, FLT4, FRK, FYN, GAB1, GAK, GATA3, GCK, GRK1, GRK2, GRK3, GRK4, GRK5, GRK6, GRK7, GSK3A, GSK3B, GUCY2C, GUCY2D, GUCY2F, HASPIN, HAUS3, HCK, HIPK1, HIPK2, HIPK3, HIPK4, HRAS, HSPB8, HUNK, IDH1, IDH2, IGF1R, IKBKB, IKBKE, ILK, INPP4A, INSR, INSRR, IRAK1, IRAK2, IRAK3, IRAK4, IRS2, IRS4, ITK, JAK1, JAK2, JAK3, KALRN, KDR, KIT, KLHL4, KRAS, KSR1, KSR2, LATS1, LATS2, LCK, LIMK1, LIMK2, LMTK1, LMTK2, LMTK3, LRRK1, LRRK2, LTK, LYN, MAK, MAP2K1, MAP2K2, MAP2K3, MAP2K4, MAP2K5, MAP2K6, MAP2K7, MAP3K1, MAP3K10, MAP3K11, MAP3K12, MAP3K13, MAP3K14, MAP3K15, MAP3K19, MAP3K2, MAP3K20, MAP3K21, MAP3K3, MAP3K4, MAP3K5, MAP3K6, MAP3K7, MAP3K8, MAP3K9, MAP4K1, MAP4K2, MAP4K3, MAP4K4, MAP4K5, MAPK1, MAPK10, MAPK11, MAPK12, MAPK13, MAPK14, MAPK15, MAPK3, MAPK4, MAPK6, MAPK7, MAPK8, MAPK9, MAPKAPK2, MAPKAPK3, MAPKAPK5, MARK1, MARK2, MARK3, MARK4, MAST1, MAST2, MAST3, MAST4, MASTL, MATK, MELK, MERTK, MET, MINK1, MKNK1, MKNK2, MLH1, MLKL, MOS, MST1R, MTOR, MUSK, MYC, MYLK, MYLK2, MYLK3, MYLK4, MYO3A, MYO3B, NEK1, NEK10, NEK11, NEK2, NEK3, NEK4, NEK5, NEK6, NEK7, NEK8, NEK9, NF1, NF2, NFKB1, NFKBIA, NFKBIE, NLK, NPR1, NPR2, NRAS, NRBP1, NRBP2, NRK, NTRK1, NTRK2, NTRK3, NUAK1, NUAK2, OBSCN, OXSR1, PAK1, PAK2, PAK3, PAK4, PAK5, PAK6, PALB2, PASK, PBK, PDGFRA, PDGFRB, PDIK1L, PDK1, PDK2, PDK3, PDK4, PDPK1, PEAK1, PHKG1, PHKG2, PI4K2A, PI4K2B, PI4KA, PI4KB, PIK3C2A, PIK3C2B, PIK3C2G, PIK3C3, PIK3CA, PIK3CB, PIK3CD, PIK3CG, PIK3R1, PIK3R2, PIK3R3, PIK3R4, PIK3R5, PIK3R6, PIM1, PIM2, PIM3, PINK1, PKDCC, PKLR, PKMYT1, PKN1, PKN2, PKN3, PLK1, PLK2, PLK3, PLK4, PNCK, POMK, PRAG1, PRKAA1, PRKAA2, PRKACA, PRKACB, PRKACG, PRKCA, PRKCB, PRKCD, PRKCE, PRKCG, PRKCH, PRKCI, PRKCQ, PRKCZ, PRKD1, PRKD2, PRKD3, PRKDC, PRKG1, PRKG2, PRKX, PRP4K, PSKH1, PSKH2, PTEN, PTK2, PTK2B, PTK6, PTK7, PXK, RAC1, RAF1, RB1, RELCH, RET, RHEB, RIOK1, RIOK2, RIOK3, RIPK1, RIPK2, RIPK3, RIPK4, RNASEL, RNF220, ROCK1, ROCK2, ROR1, ROR2, ROS1, RPS6KA1, RPS6KA2, RPS6KA3, RPS6KA4, RPS6KA5, RPS6KA6, RPS6KB1, RPS6KB2, RPS6KC1, RPS6KL1, RYK, SBK1, SBK2, SCYL1, SCYL2, SCYL3, SGK1, SGK2, SGK3, SIK1, SIK2, SIK3, SLK, SMG1, SNRK, SNX4, SP1, SPEG, SPHK1, SPHK2, SRC, SRM, SRMS, SRPK1, SRPK2, SRPK3, STK10, STK11, STK16, STK17A, STK17B, STK24, STK25, STK3, STK31, STK32A, STK32B, STK32C, STK33, STK35, STK36, STK38, STK38L, STK39, STK4, STK40, STKLD1, STRADA, STRADB, STYK1, SYK, TAF1, TAF1L, TAOK1, TAOK2, TAOK3, TBCK, TBK1, TEC, TEK, TERT, TESK1, TESK2, TEX14, TGFBR1, TGFBR2, TIE1, TLK1, TLK2, TNIK, TNK1, TNK2, TNNI3K, TP53, TP53RK, TRIB1, TRIB2, TRIB3, TRIM24, TRIM28, TRIM33, TRIO, TRPM6, TRPM7, TRRAP, TSSK1B, TSSK2, TSSK3, TSSK4, TSSK6, TTBK1, TTBK2, TTK, TTN, TXK, TYK2, TYRO3, UHMK1, ULK1, ULK2, ULK3, ULK4, USP28, VRK1, VRK2, VRK3, WEE1, WEE2, WHR1, WNK1, WNK2, WNK3, WNK4, YES1, ZAP70

Column: pone.0235766.s008.xlsx-Table_S2B_all_genes-HGNC
Genes (344): ABL1, ACVR1, ACVR1B, ACVRL1, ADCK1, ADCK5, AGK, AKT2, AKT3, ALK, ALPK3, AMHR2, ANKK1, APC, ATM, ATR, AXL, BCKDK, BMPR2, BMX, BRAF, BRCA1, BRCA2, BRD2, BRD4, BRSK1, CAMK1G, CAMK2A, CAMK2B, CASK, CCND1, CCND2, CDC42BPA, CDC6, CDC7, CDH1, CDK12, CDK13, CDK15, CDK16, CDK17, CDK18, CDK19, CDKL1, CDKL3, CDKL4, CDKL5, CDKN2A, CHEK2, CHUK, CILK1, CIT, CLK3, CLK4, CNKSR2, COL1A1, COQ8A, COQ8B, CSF1R, CSNK1A1L, CSNK1G3, CTNNB1, DAPK1, DCLK2, DDR1, DGKA, DGKB, DGKD, DGKG, DGKQ, DGKZ, DMPK, DSTYK, EEF2K, EGFR, EIF2AK4, EPHA1, EPHA10, EPHA2, EPHA3, EPHA4, EPHA5, EPHA6, EPHA7, EPHA8, EPHB2, EPHB3, EPHB4, ERBB3, ERBB4, ERN2, ESR1, ESR2, FER, FES, FGFR2, FGFR4, FGR, FLT1, FLT3, FLT4, FYN, GAK, GCK, GRK2, GRK3, GRK4, GRK5, GRK6, GRK7, GSK3A, GUCY2D, GUCY2F, HAUS3, HIPK1, HIPK2, HIPK3, HIPK4, IGF1R, IKBKB, INPP4A, IPMK, IRAK2, IRAK4, IRS4, ITK, ITPKB, JAK2, JAK3, KALRN, KDR, KIT, KRAS, KSR2, LATS1, LATS2, LCK, LIMK1, LIMK2, LMTK1, LMTK2, LMTK3, LRRK1, LRRK2, LTK, MAK, MAP2K1, MAP2K2, MAP2K3, MAP2K7, MAP3K1, MAP3K11, MAP3K12, MAP3K13, MAP3K15, MAP3K2, MAP3K5, MAP3K6, MAP3K9, MAP4K1, MAP4K2, MAP4K4, MAP4K5, MAPK10, MAPK11, MAPK15, MAPK4, MAPK6, MAPK7, MAPKAPK3, MAPKAPK5, MARK1, MARK2, MARK3, MARK4, MAST1, MAST2, MAST3, MAST4, MASTL, MELK, MERTK, MLH1, MLKL, MST1R, MTOR, MUSK, MYC, MYLK, MYLK2, MYLK3, MYO3A, MYO3B, NEK1, NEK10, NEK2, NEK4, NEK5, NEK6, NEK7, NEK8, NEK9, NF1, NF2, NFKB1, NPR1, NPR2, NRAS, NRK, NTRK1, NTRK3, OBSCN, OXSR1, PAK3, PAK4, PAK6, PALB2, PASK, PBK, PDGFRB, PDIK1L, PDK1, PDK4, PHKG2, PI4KA, PIK3C2A, PIK3C2B, PIK3C2G, PIK3C3, PIK3CA, PIK3CD, PIK3CG, PIK3R2, PIK3R4, PIK3R5, PIKFYVE, PIM2, PINK1, PIP4K2B, PKDCC, PKLR, PKN3, PLK1, PLK3, PLK4, PNCK, PRAG1, PRKACG, PRKCD, PRKCE, PRKCQ, PRKCZ, PRKD1, PRKD3, PRKDC, PRKG1, PRP4K, PTEN, PTK2, PTK2B, PTK7, RAF1, RB1, RET, RIOK1, RIPK1, RIPK2, RIPK3, RNASEL, RNF220, ROCK2, ROR2, ROS1, RPS6KA1, RPS6KA4, RPS6KC1, RPS6KL1, RYK, SBK1, SBK2, SCYL1, SCYL3, SGK2, SIK1, SIK2, SIK3, SLK, SMG1, SNX4, SPEG, SPHK1, SPHK2, SRPK1, SRPK2, STK10, STK11, STK31, STK36, STK39, STK40, SYK, TAF1, TAF1L, TAOK1, TAOK2, TAOK3, TBCK, TEC, TEK, TESK1, TESK2, TEX14, TIE1, TLK2, TNIK, TNK1, TNK2, TNNI3K, TP53, TRIB2, TRIB3, TRIM24, TRIM33, TRIO, TRPM7, TRRAP, TSSK3, TSSK4, TTBK1, TTBK2, TTK, TTN, TXK, TYK2, ULK1, ULK2, ULK4, USP28, VRK1, VRK2, VRK3, WNK2, WNK3, WNK4

Column: pone.0235766.s008.xlsx-Table_S2B_all_genes-Gene
Genes (241): ACVR1, ACVRL1, ADCK1, ADCK5, AGK, AKT2, AKT3, ALK, ALPK3, AMHR2, ANKK1, ATM, ATR, BMPR2, BMX, BRAF, BRCA1, BRCA2, BRD4, CAMK2A, CAMK2B, CASK, CCND1, CDC42BPA, CDC6, CDC7, CDK12, CDK13, CDK15, CDK16, CDK17, CDK18, CDK19, CDKL1, CDKL3, CDKL4, CDKL5, CHEK2, CHUK, CILK1, COL1A1, COQ8A, COQ8B, CSF1R, CSNK1A1L, CSNK1G3, CTNNB1, DAPK1, DCLK1, DCLK2, DGKB, DGKD, DGKG, DGKZ, EEF2K, EIF2AK4, EPHA10, EPHA3, EPHA4, EPHA5, EPHA6, EPHA7, EPHB2, ERBB3, ERBB4, ESR1, ESR2, FER, FES, FGFR2, FGFR4, FGR, FLT1, FLT4, FYN, GAK, GCK, GRK2, GRK3, GRK4, GRK5, GRK7, GUCY2D, GUCY2F, HIPK3, IGF1R, IKBKB, INPP4A, IPMK, IRAK4, ITK, JAK2, JAK3, KALRN, KDR, KIT, KRAS, KSR2, LATS1, LATS2, LCK, LIMK2, LMTK2, LRRK2, MAP2K1, MAP2K3, MAP3K1, MAP3K13, MAP3K15, MAP3K21, MAP3K5, MAP3K6, MAP3K9, MAP4K1, MAP4K4, MAPK4, MAPKAPK3, MAPKAPK5, MARK1, MARK3, MARK4, MAST2, MAST3, MAST4, MASTL, MELK, MERTK, MLH1, MLKL, MST1R, MUSK, MYLK, MYLK2, MYLK3, MYO3A, MYO3B, NEK1, NEK10, NEK4, NEK5, NEK7, NF1, NF2, NFKB1, NPR1, NPR2, NRK, NTRK1, NTRK3, OBSCN, OXSR1, PAK3, PALB2, PASK, PDK4, PI4KA, PIK3C2A, PIK3C2B, PIK3C2G, PIK3C3, PIK3CA, PIK3CD, PIK3CG, PIK3R4, PIK3R5, PIKFYVE, PKLR, PKN3, PNCK, PRKCD, PRKCQ, PRKD1, PRKD3, PRKDC, PRKG1, PRP4K, PTEN, PTK2B, PTK7, RB1, RET, RIOK1, RNASEL, RNF220, ROCK2, ROR2, ROS1, RPS6KA1, RPS6KC1, RYK, SBK1, SCYL1, SCYL3, SGK2, SIK1, SIK2, SIK3, SLK, SMG1, SNX4, SPEG, SRPK1, SRPK2, STK10, STK31, STK36, STK40, SYK, TAF1, TAOK1, TAOK2, TBCK, TEC, TEK, TESK2, TEX14, TIE1, TLK2, TNIK, TNK2, TP53, TRIB3, TRIM24, TRIM33, TRIO, TRPM7, TTBK1, TTBK2, TTK, TXK, TYK2, ULK1, ULK2, ULK4, USP28, VRK1, VRK2, VRK3, WNK2, WNK3, WNK4

Column: pone.0235766.s008.xlsx-Table_S2C_only_kinase_genes-HGNC
Genes (314): ABL1, ACVR1, ACVR1B, ACVRL1, ADCK1, ADCK5, AGK, AKT2, AKT3, ALK, ALPK3, AMHR2, ANKK1, ATM, ATR, AXL, BCKDK, BMPR2, BMX, BRAF, BRD2, BRD4, BRSK1, CAMK1G, CAMK2A, CAMK2B, CASK, CDC42BPA, CDC7, CDK12, CDK13, CDK15, CDK16, CDK17, CDK18, CDK19, CDKL1, CDKL3, CDKL4, CDKL5, CHEK2, CHUK, CILK1, CIT, CLK3, CLK4, CNKSR2, COQ8A, COQ8B, CSF1R, CSNK1A1L, CSNK1G3, DAPK1, DCLK2, DDR1, DGKA, DGKB, DGKD, DGKG, DGKQ, DGKZ, DMPK, DSTYK, EEF2K, EGFR, EIF2AK4, EPHA1, EPHA10, EPHA2, EPHA3, EPHA4, EPHA5, EPHA6, EPHA7, EPHA8, EPHB2, EPHB3, EPHB4, ERBB3, ERBB4, ERN2, FER, FES, FGFR2, FGFR4, FGR, FLT1, FLT3, FLT4, FYN, GAK, GCK, GRK2, GRK3, GRK4, GRK5, GRK6, GRK7, GSK3A, GUCY2D, GUCY2F, HIPK1, HIPK2, HIPK3, HIPK4, IGF1R, IKBKB, IRAK2, IRAK4, ITK, ITPKB, JAK2, JAK3, KALRN, KDR, KIT, KSR2, LATS1, LATS2, LCK, LIMK1, LIMK2, LMTK1, LMTK2, LMTK3, LRRK1, LRRK2, LTK, MAK, MAP2K1, MAP2K2, MAP2K3, MAP2K7, MAP3K1, MAP3K11, MAP3K12, MAP3K13, MAP3K15, MAP3K2, MAP3K5, MAP3K6, MAP3K9, MAP4K1, MAP4K2, MAP4K4, MAP4K5, MAPK10, MAPK11, MAPK15, MAPK4, MAPK6, MAPK7, MAPKAPK3, MAPKAPK5, MARK1, MARK2, MARK3, MARK4, MAST1, MAST2, MAST3, MAST4, MASTL, MELK, MERTK, MLKL, MST1R, MTOR, MUSK, MYLK, MYLK2, MYLK3, MYO3A, MYO3B, NEK1, NEK10, NEK2, NEK4, NEK5, NEK6, NEK7, NEK8, NEK9, NPR1, NPR2, NRK, NTRK1, NTRK3, OBSCN, OXSR1, PAK3, PAK4, PAK6, PASK, PBK, PDGFRB, PDIK1L, PDK1, PDK4, PHKG2, PI4KA, PIK3C2A, PIK3C2B, PIK3C2G, PIK3C3, PIK3CA, PIK3CD, PIK3CG, PIK3R2, PIK3R4, PIK3R5, PIKFYVE, PIM2, PINK1, PIP4K2B, PKDCC, PKLR, PKN3, PLK1, PLK3, PLK4, PNCK, PRAG1, PRKACG, PRKCD, PRKCE, PRKCQ, PRKCZ, PRKD1, PRKD3, PRKDC, PRKG1, PRP4K, PTK2, PTK2B, PTK7, RAF1, RET, RIOK1, RIPK1, RIPK2, RIPK3, RNASEL, ROCK2, ROR2, ROS1, RPS6KA1, RPS6KA4, RPS6KC1, RPS6KL1, RYK, SBK1, SBK2, SCYL1, SCYL3, SGK2, SIK1, SIK2, SIK3, SLK, SMG1, SPEG, SPHK1, SPHK2, SRPK1, SRPK2, STK10, STK11, STK31, STK36, STK39, STK40, SYK, TAF1, TAF1L, TAOK1, TAOK2, TAOK3, TBCK, TEC, TEK, TESK1, TESK2, TEX14, TIE1, TLK2, TNIK, TNK1, TNK2, TNNI3K, TRIB2, TRIB3, TRIM24, TRIM33, TRIO, TRPM7, TRRAP, TSSK3, TSSK4, TTBK1, TTBK2, TTK, TTN, TXK, TYK2, ULK1, ULK2, ULK4, VRK1, VRK2, VRK3, WNK2, WNK3, WNK4

Column: pone.0235766.s008.xlsx-Table_S2C_only_kinase_genes-Gene
Genes (219): ACVR1, ACVRL1, ADCK1, ADCK5, AGK, AKT2, AKT3, ALK, ALPK3, AMHR2, ANKK1, ATM, ATR, BMPR2, BMX, BRAF, BRD4, CAMK2A, CAMK2B, CASK, CDC42BPA, CDC7, CDK12, CDK13, CDK15, CDK16, CDK17, CDK18, CDK19, CDKL1, CDKL3, CDKL4, CDKL5, CHEK2, CHUK, CILK1, COQ8A, COQ8B, CSF1R, CSNK1A1L, CSNK1G3, DAPK1, DCLK1, DCLK2, DGKB, DGKD, DGKG, DGKZ, EEF2K, EIF2AK4, EPHA10, EPHA3, EPHA4, EPHA5, EPHA6, EPHA7, EPHB2, ERBB3, ERBB4, FER, FES, FGFR2, FGFR4, FGR, FLT1, FLT4, FYN, GAK, GCK, GRK2, GRK3, GRK4, GRK5, GRK7, GUCY2D, GUCY2F, HIPK3, IGF1R, IKBKB, IRAK4, ITK, JAK2, JAK3, KALRN, KDR, KIT, KSR2, LATS1, LATS2, LCK, LIMK2, LMTK2, LRRK2, MAP2K1, MAP2K3, MAP3K1, MAP3K13, MAP3K15, MAP3K21, MAP3K5, MAP3K6, MAP3K9, MAP4K1, MAP4K4, MAPK4, MAPKAPK3, MAPKAPK5, MARK1, MARK3, MARK4, MAST2, MAST3, MAST4, MASTL, MELK, MERTK, MLKL, MST1R, MUSK, MYLK, MYLK2, MYLK3, MYO3A, MYO3B, NEK1, NEK10, NEK4, NEK5, NEK7, NPR1, NPR2, NRK, NTRK1, NTRK3, OBSCN, OXSR1, PAK3, PASK, PDK4, PI4KA, PIK3C2A, PIK3C2B, PIK3C2G, PIK3C3, PIK3CA, PIK3CD, PIK3CG, PIK3R4, PIK3R5, PIKFYVE, PKLR, PKN3, PNCK, PRKCD, PRKCQ, PRKD1, PRKD3, PRKDC, PRKG1, PRP4K, PTK2B, PTK7, RET, RIOK1, RNASEL, ROCK2, ROR2, ROS1, RPS6KA1, RPS6KC1, RYK, SBK1, SCYL1, SCYL3, SGK2, SIK1, SIK2, SIK3, SLK, SMG1, SPEG, SRPK1, SRPK2, STK10, STK31, STK36, STK40, SYK, TAF1, TAOK1, TAOK2, TBCK, TEC, TEK, TESK2, TEX14, TIE1, TLK2, TNIK, TNK2, TRIB3, TRIM24, TRIM33, TRIO, TRPM7, TTBK1, TTBK2, TTK, TXK, TYK2, ULK1, ULK2, ULK4, VRK1, VRK2, VRK3, WNK2, WNK3, WNK4

Column: pone.0235766.s008.xlsx-Table_S2C_only_kinase_genes-Gene_1
Genes (122): ABL1, ACVR1B, ACVRL1, ALK, ALPK3, ANKK1, AXL, BMPR2, BMX, BRAF, CASK, CDC7, CDK15, CDK16, CDK17, CDK19, CDKL1, CDKL3, CDKL4, CHEK2, CSNK1G3, DAPK1, DDR1, DGKA, DGKD, EGFR, EPHA1, EPHA3, ERBB4, FER, FLT4, FYN, GCK, GRK4, GRK7, GSK3A, GUCY2F, HIPK2, HIPK3, HIPK4, IGF1R, IRAK4, ITK, JAK2, JAK3, KDR, KIT, LATS1, LCK, LIMK2, LTK, MAP2K1, MAP2K2, MAP2K3, MAP3K1, MAP3K11, MAP3K15, MAP3K2, MAP3K9, MAP4K2, MAP4K4, MAPK15, MAPK4, MAPK7, MAPKAPK3, MAPKAPK5, MARK1, MELK, MERTK, MST1R, NEK2, NEK6, NEK7, NPR1, NTRK3, PBK, PDIK1L, PHKG2, PIK3C2A, PIK3C2B, PIK3C2G, PIK3CG, PIK3R4, PIK3R5, PIKFYVE, PIM2, PLK3, PRKACG, PRKCD, PRKD3, RAF1, RIPK1, RIPK3, RNASEL, ROS1, RPS6KA1, RPS6KA4, RPS6KL1, SBK1, SCYL3, SGK2, SIK2, SPHK2, SRPK1, STK11, STK39, SYK, TESK1, TNNI3K, TRIB3, TRRAP, TSSK3, TTBK1, TTK, TXK, TYK2, ULK4, VRK1, VRK2, VRK3, WNK3, WNK4
